Paper: PMC13683672
Source: Rummagene, which extracts columns of genes from supplementary tables. Genes are given as human symbols even where the study used another organism, and not in the table's order.

Column: Table1.docx-1-Gene
Genes (44): ACSL4, ATG5, BAD, BAK1, BAX, BBC3, BCL2, BCL2A1, BCL2L1, BCL2L11, BECN1, BID, CASP1, CASP3, CASP4, CASP7, CASP9, CTLA4, CXCL10, CXCL9, DIABLO, FADD, FASLG, GNLY, GZMA, GZMB, HMOX1, IFNG, IL1B, LAG3, MCL1, NCOA4, PDCD1, PMAIP1, PRF1, PYCARD, RIPK1, RIPK3, SLC7A11, SQSTM1, STAT1, TNF, TNFRSF10B, ULK1

Column: Table1.docx-3-TF
Genes (9): BCL6, EOMES, NFKB1, REL, RELA, RELB, TBX21, TCF7, TOX
